Paper: PMC7561492 (part 3 of 3)
Source: Rummagene, which extracts columns of genes from supplementary tables. Genes are given as human symbols even where the study used another organism, and not in the table's order.

Column: mmc2.xlsx-WT_UT_ENDO_48_vs_WT_MMS_ENDO_48-gene_id
Caption: As expected, vast changes in gene expression accompanied endoderm differentiation (Figure 4B and **Table S1**)  Table S1. Differentially Expressed Genes, Related to Figure 4
Genes (423): A1BG ABCC9 ABCG2 ABLIM1 ABTB2 ACHE ACSS2 ADCY2 ADCY8 ADORA1 ADSS1 AEN AGFG2 AJAP1 AKAP12 ALDH6A1 ALG13 AMPH ANGPT2 ANK2 ANKRD1 ANKRD33B ANXA1 ANXA3 APOBEC3D ARHGAP23 ARHGAP24 ARHGAP28 ARHGAP40 ARHGEF25 ARK2C ARL4D ARSI ARSL ARTN ASCC3 ASH1L ASPG ATP8A1 AXL B3GNT5 BAG2 BBS9 BCAT2 BCL9L BEX1 BLOC1S2 BNIP3 BST2 C1orf226 C8orf34 CALD1 CAMK2D CAMTA2 CAV1 CAV2 CAVIN1 CBR3 CCDC81 CCDC92 CCN1 CCN2 CCND3 CD44 CDC50B CDC6 CDH1 CDH11 CDH4 CDK18 CDKN1A CDKN2B CDKN2C CDRT4 CHAC1 CHST2 CHST7 CLDN4 CLU CLYBL CMTM7 CNTN4 COL11A1 COL23A1 CORO2A COX7A1 CPZ CRIM1 CRIP2 CSF1 CSF3R CSRP1 CWC27 CXCL14 CXCR4 CYFIP2 DCLK1 DDAH1 DDB2 DDIT4 DIO3 DKK1 DLL3 DLX5 DNAJB5 DOCK5 DPP10 DUSP15 E2F7 EBF4 EGLN3 EGR1 EHBP1L1 EHD3 ELF4 EMILIN2 EMP3 EN2 EPDR1 EPS8L2 ERVMER34-1 F2RL1 F3 FABP5 FAM110B FAM43A FDXR FGF2 FLNC FLRT2 FNDC11 FOXA2 FOXH1 FRAT1 FREM1 FSTL4 FZD5 GADD45A GAL GALNT14 GAP43 GBX2 GCLM GCNT2 GDF15 GFOD1 GLIPR1L1 GMPR GNAO1 GNG4 GNG7 GPR176 GPSM2 GRIK4 H1-2 H2AC8 H2BC12 H2BC12L H4C3 HAND1 HBA1 HBE1 HEG1 HERC5 HERC6 HHEX HIF3A HOMER2 HOXB6 HSD17B14 HSPA2 HUNK ID4 IER5L IGFBP3 IGFBP6 IGLON5 IGSF9 IL11 IL16 IMMP2L INKA2 IRX3 ITGA3 JAKMIP1 JCAD JDP2 KCNF1 KIF13B KIF1A KITLG KLF15 KRT18 LAD1 LAMA2 LAYN LDB2 LEF1 LEFTY1 LEPR LFNG LGALS12 LGALS3 LHFPL6 LHX2 LIMA1 LMO2 LOXL2 LRIG1 LYNX1 LYPD1 LYPD6B MAMDC4 MAML3 MARK1 MARVELD3 MCCC1 MCF2L2 MDM2 ME1 MFAP3L MFSD2A MGAT5 MLXIPL MMP17 MSX1 MT1E MT1F MT2A MYCL MYL7 MYL9 MYOCD NANOG NAV2 NEFL NEFM NEURL1B NKX2-5 NLGN4X NLGN4Y NMRK2 NMU NPFFR2 NPPB NPR2 NPTX1 NQO1 NRBP2 NRCAM NTS NUAK2 NYAP1 ODAD2 OLFML3 OPN3 OSMR OTX2 OXTR PALM PAX7 PCDH17 PCSK2 PDE10A PDGFA PGPEP1 PHLDA2 PHLDA3 PHOSPHO1 PIK3R5 PIWIL2 PLA2G3 PLAC9 PLCE1 PLK2 PLK3 POLH POLR1G PORCN PPFIBP2 PPM1H PPP1R16B PPP1R3F PPP2R2C PRAG1 PRIMA1 PROKR1 PROM1 PRSS23 PRSS35 PSKH2 PYROXD2 QPCT RAB17 RAB29 RAB3B RAB3IL1 RAPGEF3 RASD1 RASGEF1B RASL11A RBM47 RCAN2 RGS16 RGS5 RGS9 RHAG RHOU RIN2 RNF125 RNF182 RPS27L RRAGD S100A10 S100A6 SALL1 SAMD4A SCARA3 SDC2 SEL1L3 SEMA5B SEMA6A SEMA6D SERPINE1 SFN SFRP1 SGK1 SH2D4A SHISA2 SHISA9 SIX3 SKIDA1 SLC12A8 SLC1A3 SLC27A1 SLC2A1 SLC2A14 SLC2A3 SLC30A1 SLC3A2 SLC43A3 SLC46A1 SLC4A11 SLC7A5 SLC7A7 SLC8A2 SLFN12 SLIT3 SMARCA2 SMARCD3 SOCS1 SORBS1 SOX17 SOX5 SPAG8 SPHK1 SPP1 SPSB4 SRXN1 ST14 ST6GALNAC5 ST8SIA2 STC2 STK17A STX11 SUSD6 SYN3 SYNE1 SYNJ2 SYT1 SYTL1 TAGLN TAGLN2 TANC1 TBC1D2 TBXT TCEAL7 TCERG1L TDRD7 TFPI TFPI2 THBS1 THY1 TMEM150C TMEM154 TMEM170B TMEM255A TMEM88 TMOD1 TNFAIP2 TNFRSF10A TNFRSF10B TNFRSF10C TNFRSF10D TNFRSF11B TNFRSF13C TOR4A TRAM2 TRH TRIML2 TRMT44 TRPC4 TUBA4A TUBB2A TXNRD1 UBASH3B UBE2J1 UCHL1 UPK1B UPP1 USP18 UTF1 VIPR2 VPS37D WDPCP WDR86 WFDC2 ZC3H12A ZC3H6 ZMAT3 ZNF217 ZNF571 ZSWIM5

Column: mmc2.xlsx-WT_UT_ENDO_48_vs_WT_MMS_ENDO_48-gene
Caption: As expected, vast changes in gene expression accompanied endoderm differentiation (Figure 4B and **Table S1**)  Table S1. Differentially Expressed Genes, Related to Figure 4
Genes (424): A1BG ABCC9 ABCG2 ABLIM1 ABTB2 ACHE ACSS2 ADCY2 ADCY8 ADORA1 ADSS1 AEN AGFG2 AJAP1 AKAP12 ALDH6A1 ALG13 AMPH ANGPT2 ANK2 ANKRD1 ANKRD33B ANXA1 ANXA3 APOBEC3D ARHGAP23 ARHGAP24 ARHGAP28 ARHGAP40 ARHGEF25 ARK2C ARL4D ARSI ARSL ARTN ASCC3 ASH1L ASPG ATP8A1 AXL B3GNT5 BAG2 BBS9 BCAT2 BCL9L BEX1 BLOC1S2 BNIP3 BST2 C1orf226 C8orf34 CALD1 CAMK2D CAMTA2 CAV1 CAV2 CAVIN1 CBR3 CCDC81 CCDC92 CCN1 CCN2 CCND3 CD44 CDC50B CDC6 CDH1 CDH11 CDH4 CDK18 CDKN1A CDKN2B CDKN2C CDRT4 CHAC1 CHST2 CHST7 CLDN4 CLU CLYBL CMTM7 CNTN4 COL11A1 COL23A1 CORO2A COX7A1 CPZ CRIM1 CRIP2 CSF1 CSF3R CSRP1 CWC27 CXCL14 CXCR4 CYFIP2 DCLK1 DDAH1 DDB2 DDIT4 DIO3 DKK1 DLL3 DLX5 DNAJB5 DOCK5 DPP10 DUSP15 E2F7 EBF4 EGLN3 EGR1 EHBP1L1 EHD3 ELF4 EMILIN2 EMP3 EN2 EPDR1 EPS8L2 ERVMER34-1 F2RL1 F3 FABP5 FAM110B FAM43A FDXR FGF2 FLNC FLRT2 FNDC11 FOXA2 FOXH1 FRAT1 FREM1 FSTL4 FZD5 GADD45A GAL GALNT14 GAP43 GBX2 GCLM GCNT2 GDF15 GFOD1 GLIPR1L1 GMPR GNAO1 GNG4 GNG7 GPR176 GPSM2 GRIK4 H1-2 H2AC8 H2BC12 H4C3 HAND1 HBA1 HBE1 HEG1 HERC5 HERC6 HHEX HIF3A HOMER2 HOXB6 HSD17B14 HSPA2 HUNK ID4 IER5L IGFBP3 IGFBP6 IGLON5 IGSF9 IL11 IL16 IMMP2L INKA2 IRX3 ITGA3 JAKMIP1 JCAD JDP2 KCNF1 KIF13B KIF1A KITLG KLF15 KRT18 LAD1 LAMA2 LAYN LDB2 LEF1 LEFTY1 LEPR LFNG LGALS12 LGALS3 LHFPL6 LHX2 LIMA1 LMO2 LOC102724334 LOXL2 LRIG1 LYNX1 LYPD1 LYPD6B MAMDC4 MAML3 MARK1 MARVELD3 MCCC1 MCF2L2 MDM2 ME1 MFAP3L MFSD2A MGAT5 MLXIPL MMP17 MSX1 MT1E MT1F MT2A MYCL MYL7 MYL9 MYOCD NANOG NAV2 NEFL NEFM NEURL1B NKX2-5 NLGN4X NLGN4Y NMRK2 NMU NPFFR2 NPPB NPR2 NPTX1 NQO1 NR4A2 NRBP2 NRCAM NTS NUAK2 NYAP1 ODAD2 OLFML3 OPN3 OSMR OTX2 OXTR PALM PAX7 PCDH17 PCSK2 PDE10A PDGFA PGPEP1 PHLDA2 PHLDA3 PHOSPHO1 PIK3R5 PIWIL2 PLA2G3 PLAC9 PLCE1 PLK2 PLK3 POLH POLR1G PORCN PPFIBP2 PPM1H PPP1R16B PPP1R3F PPP2R2C PRAG1 PRIMA1 PROKR1 PROM1 PRSS23 PRSS35 PSKH2 PYROXD2 QPCT RAB17 RAB29 RAB3B RAB3IL1 RAPGEF3 RASD1 RASGEF1B RASL11A RBM47 RCAN2 RGS16 RGS5 RGS9 RHAG RHOU RIN2 RNF125 RNF182 RPS27 RRAGD S100A10 S100A6 SALL1 SAMD4A SCARA3 SDC2 SEL1L3 SEMA5B SEMA6A SEMA6D SERPINE1 SFN SFRP1 SGK1 SH2D4A SHISA2 SHISA9 SIX3 SKIDA1 SLC12A8 SLC1A3 SLC27A1 SLC2A1 SLC2A14 SLC2A3 SLC30A1 SLC3A2 SLC43A3 SLC46A1 SLC4A11 SLC7A5 SLC7A7 SLC8A2 SLFN12 SLIT3 SMARCA2 SMARCD3 SOCS1 SORBS1 SOX17 SOX5 SPAG8 SPHK1 SPP1 SPSB4 SRXN1 ST14 ST6GALNAC5 ST8SIA2 STC2 STK17A STX11 SUSD6 SYN3 SYNE1 SYNJ2 SYT1 SYTL1 TAGLN TAGLN2 TANC1 TBC1D2 TBXT TCEAL7 TCERG1L TDRD7 TFPI TFPI2 THBS1 THY1 TMEM150C TMEM154 TMEM170B TMEM255A TMEM88 TMOD1 TNFAIP2 TNFRSF10A TNFRSF10B TNFRSF10C TNFRSF10D TNFRSF11B TNFRSF13C TOR4A TRAM2 TRH TRIML2 TRMT44 TRPC4 TUBA4A TUBB2A TXNRD1 UBASH3B UBE2J1 UCHL1 UPK1B UPP1 USP18 UTF1 VIPR2 VPS37D WDPCP WDR86 WFDC2 ZC3H12A ZC3H6 ZMAT3 ZNF217 ZNF571 ZSWIM5

Column: mmc2.xlsx-WT_UT_UD_48_vs_WT_MMS_UD_48-gene_id; mmc2.xlsx-WT_UT_UD_48_vs_WT_MMS_UD_48-gene
Caption: As expected, vast changes in gene expression accompanied endoderm differentiation (Figure 4B and **Table S1**)  Table S1. Differentially Expressed Genes, Related to Figure 4
Genes (47): ACTA2 AK5 ANK1 BBS9 BCL3 BTG2 CASP8 CBLN1 CDC42BPG CDKN1A CFAP92 CHAC1 CHRNA4 COX6B2 CROT DOCK2 EPS8L2 FAS FDXR FGD3 FOS FOSL1 FOXJ1 GABRA1 GDF15 GRHL3 GRIN2A H4C3 HES2 INHBE KLF5 MDM2 NRXN1 PURB RAMP2 SERPINE1 SLC16A3 SLC39A8 SPMIP6 SULT1C4 TMBIM1 TNFRSF1B TNFSF9 TRAPPC14 TRIM22 ZMAT3 ZNF461

Column: mmc2.xlsx-WT_UT_ENDO_72_vs_WT_MMS_ENDO_72-gene_id
Caption: As expected, vast changes in gene expression accompanied endoderm differentiation (Figure 4B and **Table S1**)  Table S1. Differentially Expressed Genes, Related to Figure 4
Genes (794): A1BG A4GALT ABCA1 ABCD1 ABCG2 ABHD3 ABLIM1 ABTB2 ACAN ACE2 ACLY ACSL1 ACSL4 ACSS2 ACTA1 ACTA2 ACTC1 ACTG2 ADAMTS1 ADAMTS15 ADAMTS5 ADAMTSL4 ADCY8 ADD2 ADGRA2 ADGRB1 AEBP1 AFAP1L2 AFF3 AGFG2 AHNAK AKAP12 AKAP19 ALCAM ALG13 ALKAL1 ALPK2 AMOT ANGPTL2 ANKRD44 ANKS1B ANO1 ANO4 ANXA1 APLNR APOL3 ARHGAP23 ARHGAP31 ARHGAP40 ARHGEF10L ARHGEF4 ARHGEF6 ARK2C ARL4D ARMC7 ARSI ASAH1 ASH1L ATG9B ATPAF2 ATRNL1 AXL B3GAT1 B3GNT5 B4GALT4 BAG3 BAMBI BARX1 BATF3 BBS9 BEND6 BEX5 BMAL2 BNIP3 BOC BRME1 BSPRY BST2 C11orf96 C19orf81 C1QTNF4 C1orf226 C2orf92 C8orf34 CA11 CA12 CA8 CACNA2D1 CADPS2 CALB2 CALD1 CAMK2N1 CAV1 CAV2 CAVIN1 CBLN1 CBR1 CBR3 CCDC106 CCDC80 CCDC81 CCDC88B CCL2 CCN1 CCN2 CCNE1 CD248 CD300E CD44 CD55 CDC42EP3 CDCA7L CDH1 CDH11 CDH13 CDH6 CDKN1A CDKN2A CDKN2B CDX2 CER1 CERS1 CFAP95 CHML CHST2 CHST7 CHST8 CHSY1 CIMAP3 CKLF CLDN10 CLDN4 CLDN7 CLSTN2 CLVS2 CLYBL CMBL CMTM7 CNN1 COBLL1 COL11A1 COL1A1 COL1A2 COL23A1 COL2A1 COL5A1 COMTD1 CORO2B COTL1 CPEB2 CPZ CRAT CRB2 CREB3L1 CRHBP CRIM1 CSRP1 CSRP2 CTDSPL CTH CTHRC1 CTNNA3 CTNND2 CTSH CWC27 CXCL14 CXCR4 CYB5D1 CYBA CYBRD1 CYFIP2 CYP26A1 CYP51A1 DAB2 DACT1 DBNDD2 DBNL DCLK3 DDAH1 DGKA DHCR24 DHCR7 DHRS3 DIO3 DIPK2A DKK4 DLK1 DLX5 DOCK5 DOCK9 DOK4 DPYSL2 DRAXIN DUSP4 DYRK2 DYSF EBP EDA2R EDIL3 EDN1 EDNRB EFNA1 EFNB2 EGLN3 EHBP1L1 EHD2 EHHADH ELF4 EMILIN2 EMP3 ENPEP EOMES EPAS1 EPHA7 EPHB3 EPHX3 EPS8L2 ERG28 ESPN ETV4 EVX1 EYA2 F3 FABP3 FABP5 FAM111B FAM13C FAM184A FAM221A FAM43A FASN FAT1 FBLN2 FBXO27 FDFT1 FDPS FGF17 FGF19 FGFBP3 FGFR2 FHOD1 FIBCD1 FJX1 FLNC FLRT2 FLRT3 FLT1 FLT4 FN3K FOSL1 FOSL2 FOXA2 FOXA3 FOXH1 FOXL2 FOXP1 FOXQ1 FREM1 FRMD4B FSTL1 FXYD5 FZD4 FZD5 GABBR2 GADD45B GADD45G GALNT14 GALNT6 GAP43 GASK1B GATA2 GATA6 GATM GCNT4 GDF1 GDF15 GDF3 GFOD1 GLI3 GLIPR1L1 GLIPR2 GLS GNAO1 GNE GNG4 GOLIM4 GPHN GPR176 GPR3 GPR78 GPSM2 GRB14 GREB1L GREM1 GRIK3 GRIK4 GRK5 GSC H1-0 H2BC11 HAND1 HAPLN1 HAPLN3 HBE1 HBQ1 HCRT HEG1 HES1 HES4 HEY2 HHEX HHIP HIF3A HMGCR HMGCS1 HMX1 HNF4A HOATZ HOMER2 HOXB6 HOXB7 HOXB8 HOXD13 HP HPGD HS3ST1 HS3ST3B1 HS6ST2 HSD11B2 HSD17B7 HSPA2 HTRA1 ID2 ID4 IDI1 IER5L IFFO2 IFI35 IGDCC3 IGF2 IGFBP3 IGFBP7 IGLON5 IL11 IL17RA IL1R1 IL27RA INKA2 INSIG1 IRF1 IRF2BPL IRS1 IRX3 ITGA11 ITGAV ITLN2 ITM2A ITPR2 ITPRIPL2 JAG1 JAK1 JAKMIP1 KCNA5 KCNC4 KCNK12 KCTD12 KIAA1217 KIF26B KIFC2 KITLG KLF13 KLF2 KLHL21 KLHL29 KLHL42 KLRG2 KREMEN2 KSR1 LAMC2 LAYN LBHD1 LCP1 LDLR LEF1 LEFTY1 LEFTY2 LFNG LGALS12 LGALS3 LGALS3BP LGR4 LHFPL6 LHX1 LIMS2 LIPG LIX1 LMNTD1 LMO7 LOC122539214 LOC124902694 LOC730098 LOXL1 LOXL2 LOXL4 LPIN1 LRIG1 LRIG3 LRP1 LRRC32 LRRN4 LSS LTBP2 LTO1 LUM LY6G5C LYPD6 LYPD6B MAFA MAMDC2 MAN1C1 MANEA MAP1A MAP1B MAPRE2 MARF1 MATN2 MBNL1 MBNL2 MCRIP2 MDGA1 ME2 MECOM MEIS2 METRN MFAP3L MFAP5 MGST2 MICAL2 MID1 MINAR1 MIXL1 MMP2 MMP24 MNX1 MRAP2 MRGPRF MSH6 MSMO1 MSRB3 MSX1 MT1X MT2A MTCL1 MVB12A MVD MVK MXD1 MYL4 MYOCD NAALAD2 NABP1 NACAD NANOG NAPRT NAV2 NCR1 NDRG1 NEFL NEFM NEURL1B NFATC1 NFKBID NHSL1 NIT1 NKAIN4 NKD1 NKD2 NKX2-5 NLGN4X NME3 NMU NOG NOXO1 NPNT NPR2 NPTX2 NR0B1 NRGN NRIP3 NSDHL NTS NUDT4 NUP210 NXPE3 NYAP1 OAF ODAD2 OLFML3 OSBPL10 OSMR OVOL1 PAG1 PALM PAMR1 PAQR4 PAQR5 PAX2 PCDH17 PCDH18 PCSK9 PDE5A PDGFA PDGFC PDGFRB PDPN PDZD2 PDZK1 PDZRN3 PELI2 PFKFB3 PFKP PGGHG PHF21B PHLDA1 PHLDA2 PHLDA3 PHOSPHO1 PID1 PIK3CB PIK3R5 PILRB PITX1 PIWIL2 PKDCC PLAC8 PLAT PLEKHA6 PLK2 PLPP2 PLPPR3 PLS3 PLXNA4 PLXND1 PMEL PMP22 PNPLA3 PODXL2 POU2AF1 POU5F1 PPM1H PPP1R26 PRAC1 PRAG1 PRDM1 PRIMA1 PROM1 PRPH PRR15 PRR9 PRSS23 PRTG PRUNE2 PSD3 PSTPIP2 PTCH1 PTCHD1 PTH1R PTK2B PTPRD PTPRN PXDC1 PYCR2 PYGO1 RAB11FIP4 RAB31 RAB3A RAMP2 RAP1GAP RASAL2 RASGEF1B RASGRF2 RASGRP3 RBM11 REEP2 REEP6 RET RFFL RFTN1 RFX7 RGL1 RGMA RGN RGS2 RGS4 RHOU RINL RND3 RNF212 ROBO1 ROR2 RORA RPRML RPS27L RRM2B RUNX1 RYR1 S100A14 S100A16 S1PR3 SACS SAMD4A SBSPON SC5D SCGB3A2 SCUBE3 SDC2 SDC4 SELENOP SEMA3C SEMA3E SEMA6A SERPINE1 SERTAD4 SESN3 SFN SFRP1 SFRP2 SGK1 SH2D4A SH3RF2 SHC3 SHISA2 SHISA8 SHMT1 SIX2 SIX3 SKAP2 SLC19A2 SLC1A3 SLC1A4 SLC22A23 SLC25A10 SLC2A1 SLC2A6 SLC30A1 SLC35F3 SLC35G2 SLC46A1 SLC4A11 SLC7A1 SLC7A11 SLC7A14 SLC7A7 SLC7A8 SLC9A5 SLC9A9 SLCO4C1 SLFN12 SLIT2 SMIM1 SNAI2 SNCA SOD3 SORBS1 SORBS2 SOWAHB SOX17 SOX21 SOX3 SOX6 SOX9 SP9 SPATA18 SPATA7 SPATS2L SPHK1 SPON1 SPP1 SPSB4 SREK1IP1 SSTR2 SSUH2 ST6GALNAC3 ST8SIA2 STARD4 STC2 STK10 STK17B STOM STON2 STRA6 SULF1 SUOX SVEP1 SYNE1 SYNE3 SYNPO SYT1 SYT17 TBC1D17 TBC1D2 TBC1D4 TBXT TCEAL7 TCF15 TCN2 TDRD7 TEF TENT5A TENT5B TES TESC TFAP2A TFAP2C TFPI TFPI2 TGFB1I1 TGFB2 TGFBR3 THBD THBS1 THSD7B THY1 TIMP3 TINAGL1 TLE2 TMEM100 TMEM150C TMEM154 TMEM178A TMEM179 TMEM187 TMEM255A TMEM51 TMEM63A TMEM88 TMEM97 TMOD1 TMPRSS11E TMSB4Y TNC TNFAIP2 TNFRSF10A TNFRSF10C TNFRSF10D TNFRSF11B TNFRSF19 TNNT2 TOX2 TP53INP1 TPD52L1 TPPP3 TRAM2 TRH TRIB3 TRIM4 TRIM5 TRIML2 TSC22D3 TSHZ3 TTC39A TTYH2 TUBA4A TUFT1 TWIST1 TXNIP UBE2J1 UGCG UGP2 UNC5B UNC5C UPK1B USP3 UTF1 VASH2 VIPR2 VSNL1 VWF WDFY3 WDR76 WLS WNT2B WNT5A WNT5B WNT9B XYLB ZDHHC2 ZEB2 ZFHX3 ZMAT3 ZNF395 ZNF488 ZNF697 ZNF839

Column: mmc2.xlsx-WT_UT_ENDO_72_vs_WT_MMS_ENDO_72-gene
Caption: As expected, vast changes in gene expression accompanied endoderm differentiation (Figure 4B and **Table S1**)  Table S1. Differentially Expressed Genes, Related to Figure 4
Genes (794): A1BG A4GALT ABCA1 ABCD1 ABCG2 ABHD3 ABLIM1 ABTB2 ACAN ACE2 ACLY ACSL1 ACSL4 ACSS2 ACTA1 ACTA2 ACTC1 ACTG2 ADAMTS1 ADAMTS15 ADAMTS5 ADAMTSL4 ADCY8 ADD2 ADGRA2 ADGRB1 AEBP1 AFAP1L2 AFF3 AGFG2 AHNAK AKAP12 AKAP19 ALCAM ALG13 ALKAL1 ALPK2 AMOT ANGPTL2 ANKRD44 ANKS1B ANO1 ANO4 ANXA1 APLNR APOL3 ARHGAP23 ARHGAP31 ARHGAP40 ARHGEF10L ARHGEF4 ARHGEF6 ARK2C ARL4D ARMC7 ARSI ASAH1 ASH1L ATG9B ATPAF2 ATRNL1 AXL B3GAT1 B3GNT5 B4GALT4 BAG3 BAMBI BARX1 BATF3 BBS9 BEND6 BEX5 BMAL2 BNIP3 BOC BRME1 BSPRY BST2 C11orf96 C19orf81 C1QTNF4 C1orf226 C2orf92 C8orf34 CA11 CA12 CA8 CACNA2D1 CADPS2 CALB2 CALD1 CAMK2N1 CAV1 CAV2 CAVIN1 CBLN1 CBR1 CBR3 CCDC106 CCDC80 CCDC81 CCDC88B CCL2 CCN1 CCN2 CCNE1 CD248 CD300E CD44 CD55 CDC42EP3 CDCA7L CDH1 CDH11 CDH13 CDH6 CDKN1A CDKN2A CDKN2B CDX2 CER1 CFAP95 CHML CHST2 CHST7 CHST8 CHSY1 CIMAP3 CKLF CLDN10 CLDN4 CLDN7 CLSTN2 CLVS2 CLYBL CMBL CMTM7 CNN1 COBLL1 COL11A1 COL1A1 COL1A2 COL23A1 COL2A1 COL5A1 COMTD1 CORO2B COTL1 CPEB2 CPZ CRAT CRB2 CREB3L1 CRHBP CRIM1 CSRP1 CSRP2 CTDSPL CTH CTHRC1 CTNNA3 CTNND2 CTSH CWC27 CXCL14 CXCR4 CYB5D1 CYBA CYBRD1 CYFIP2 CYP26A1 CYP51A1 DAB2 DACT1 DBNDD2 DBNL DCLK3 DDAH1 DGKA DHCR24 DHCR7 DHRS3 DIO3 DIPK2A DKK4 DLK1 DLX5 DOCK5 DOCK9 DOK4 DPYSL2 DRAXIN DUSP4 DYRK2 DYSF EBP EDA2R EDIL3 EDN1 EDNRB EFNA1 EFNB2 EGLN3 EHBP1L1 EHD2 EHHADH ELF4 EMILIN2 EMP3 ENPEP EOMES EPAS1 EPHA7 EPHB3 EPHX3 EPS8L2 ERG28 ESPN ETV4 EVX1 EYA2 F3 FABP3 FABP5 FAM111B FAM13C FAM184A FAM221A FAM43A FASN FAT1 FBLN2 FBXO27 FDFT1 FDPS FGF17 FGF19 FGFBP3 FGFR2 FHOD1 FIBCD1 FJX1 FLNC FLRT2 FLRT3 FLT1 FLT4 FN3K FOSL1 FOSL2 FOXA2 FOXA3 FOXH1 FOXL2 FOXP1 FOXQ1 FREM1 FRMD4B FSTL1 FXYD5 FZD4 FZD5 GABBR2 GADD45B GADD45G GALNT14 GALNT6 GAP43 GASK1B GATA2 GATA6 GATM GCNT4 GDF1 GDF15 GDF3 GFOD1 GLI3 GLIPR1L1 GLIPR2 GLS GNAO1 GNE GNG4 GOLIM4 GPHN GPR176 GPR3 GPR78 GPSM2 GRB14 GREB1L GREM1 GRIK3 GRIK4 GRK5 GSC H1-0 H2BC11 HAND1 HAPLN1 HAPLN3 HBE1 HBQ1 HCRT HEG1 HES1 HES4 HEY2 HHEX HHIP HIF3A HMGCR HMGCS1 HMX1 HNF4A HOATZ HOMER2 HOXB6 HOXB7 HOXB8 HOXD13 HP HPGD HS3ST1 HS3ST3B1 HS6ST2 HSD11B2 HSD17B7 HSPA2 HTRA1 ID2 ID4 IDI1 IER5L IFFO2 IFI35 IGDCC3 IGF2 IGFBP3 IGFBP7 IGLON5 IL11 IL17RA IL1R1 IL27RA INKA2 INSIG1 IRF1 IRF2BPL IRS1 IRX3 ITGA11 ITGAV ITLN2 ITM2A ITPR2 ITPRIPL2 JAG1 JAK1 JAKMIP1 KCNA5 KCNC4 KCNK12 KCTD12 KIAA1217 KIF26B KIFC2 KITLG KLF13 KLF2 KLHL21 KLHL29 KLHL42 KLRG2 KREMEN2 KSR1 LAMC2 LAYN LBHD1 LCP1 LDLR LEF1 LEFTY1 LEFTY2 LFNG LGALS12 LGALS3 LGALS3BP LGR4 LHFPL6 LHX1 LIMS2 LIPG LIX1 LMNTD1 LMO7 LOC122539214 LOC124902694 LOC730098 LOXL1 LOXL2 LOXL4 LPIN1 LRIG1 LRIG3 LRP1 LRRC32 LRRN4 LSS LTBP2 LTO1 LUM LY6G5C LYPD6 LYPD6B MAFA MAMDC2 MAN1C1 MANEA MAP1A MAP1B MAPRE2 MARF1 MATN2 MBNL1 MBNL2 MCRIP2 MDGA1 ME2 MECOM MEIS2 METRN MFAP3L MFAP5 MGST2 MICAL2 MID1 MINAR1 MIXL1 MMP2 MMP24 MNX1 MRAP2 MRGPRF MSH6 MSMO1 MSRB3 MSX1 MT1X MT2A MTCL1 MVB12A MVD MVK MXD1 MYL4 MYOCD NAALAD2 NABP1 NACAD NANOG NAPRT NAV2 NCR1 NDRG1 NEFL NEFM NEURL1B NFATC1 NFKBID NHSL1 NIT1 NKAIN4 NKD1 NKD2 NKX2-5 NLGN4X NME3 NMU NOG NOXO1 NPNT NPR2 NPTX2 NR0B1 NRGN NRIP3 NSDHL NTS NUDT4 NUP210 NXPE3 NYAP1 OAF ODAD2 OLFML3 OSBPL10 OSMR OVOL1 PAG1 PALM PALM2AKAP2 PAMR1 PAQR4 PAQR5 PAX2 PCDH17 PCDH18 PCSK9 PDE5A PDGFA PDGFC PDGFRB PDPN PDZD2 PDZK1 PDZRN3 PELI2 PFKFB3 PFKP PGGHG PHF21B PHLDA1 PHLDA2 PHLDA3 PHOSPHO1 PID1 PIK3CB PIK3R5 PILRB PITX1 PIWIL2 PKDCC PLAC8 PLAT PLEKHA6 PLK2 PLPP2 PLPPR3 PLS3 PLXNA4 PLXND1 PMEL PMP22 PNPLA3 PODXL2 POU2AF1 POU5F1 PPM1H PPP1R26 PRAC1 PRAG1 PRDM1 PRIMA1 PROM1 PRPH PRR15 PRR9 PRSS23 PRTG PRUNE2 PSD3 PSTPIP2 PTCH1 PTCHD1 PTH1R PTK2B PTPRD PTPRN PXDC1 PYCR2 PYGO1 RAB11FIP4 RAB31 RAB3A RAMP2 RAP1GAP RASAL2 RASGEF1B RASGRF2 RASGRP3 RBM11 REEP2 REEP6 RET RFFL RFTN1 RFX7 RGL1 RGMA RGN RGS2 RGS4 RHOU RINL RND3 RNF212 ROBO1 ROR2 RORA RPRML RPS27 RRM2B RUNX1 RYR1 S100A14 S100A16 S1PR3 SACS SAMD4A SBSPON SC5D SCGB3A2 SCUBE3 SDC2 SDC4 SELENOP SEMA3C SEMA3E SEMA6A SERPINE1 SERTAD4 SESN3 SFN SFRP1 SFRP2 SGK1 SH2D4A SH3RF2 SHC3 SHISA2 SHISA8 SHMT1 SIX2 SIX3 SKAP2 SLC19A2 SLC1A3 SLC1A4 SLC22A23 SLC25A10 SLC2A1 SLC2A6 SLC30A1 SLC35F3 SLC35G2 SLC46A1 SLC4A11 SLC7A1 SLC7A11 SLC7A14 SLC7A7 SLC7A8 SLC9A5 SLC9A9 SLCO4C1 SLFN12 SLIT2 SMIM1 SNAI2 SNCA SOD3 SORBS1 SORBS2 SOWAHB SOX17 SOX21 SOX3 SOX6 SOX9 SP9 SPATA18 SPATA7 SPATS2L SPHK1 SPON1 SPP1 SPSB4 SREK1IP1 SSTR2 SSUH2 ST6GALNAC3 ST8SIA2 STARD4 STC2 STK10 STK17B STOM STON2 STRA6 SULF1 SUOX SVEP1 SYNE1 SYNE3 SYNPO SYT1 SYT17 TBC1D17 TBC1D2 TBC1D4 TBXT TCEAL7 TCF15 TCN2 TDRD7 TEF TENT5A TENT5B TES TESC TFAP2A TFAP2C TFPI TFPI2 TGFB1I1 TGFB2 TGFBR3 THBD THBS1 THSD7B THY1 TIMP3 TINAGL1 TLE2 TMEM100 TMEM150C TMEM154 TMEM178A TMEM179 TMEM187 TMEM255A TMEM51 TMEM63A TMEM88 TMEM97 TMOD1 TMPRSS11E TMSB4Y TNC TNFAIP2 TNFRSF10A TNFRSF10C TNFRSF10D TNFRSF11B TNFRSF19 TNNT2 TOX2 TP53INP1 TPD52L1 TPPP3 TRAM2 TRH TRIB3 TRIM4 TRIM5 TRIML2 TSC22D3 TSHZ3 TTC39A TTYH2 TUBA4A TUFT1 TWIST1 TXNIP UBE2J1 UGCG UGP2 UNC5B UNC5C UPK1B USP3 UTF1 VASH2 VIPR2 VSNL1 VWF WDFY3 WDR76 WLS WNT2B WNT5A WNT5B WNT9B XYLB ZDHHC2 ZEB2 ZFHX3 ZMAT3 ZNF395 ZNF488 ZNF697 ZNF839

Column: mmc2.xlsx-WT_UT_UD_72_vs_WT_MMS_UD_72-gene_id; mmc2.xlsx-WT_UT_UD_72_vs_WT_MMS_UD_72-gene
Caption: As expected, vast changes in gene expression accompanied endoderm differentiation (Figure 4B and **Table S1**)  Table S1. Differentially Expressed Genes, Related to Figure 4
Genes (24): APBB3 CASP8 CEP97 CUL9 DGAT2 DHRS2 DOCK2 EGR1 GRPR HES4 HRC HTR1D KLF5 LEFTY1 MEF2C NRBP2 POLM PYROXD2 SLC26A6 STC1 SYVN1 TMEM179B TNFRSF1B VIPR2

Column: mmc2.xlsx-P53_UT_ENDO_48_vs_P53_MMS_END-gene_id
Caption: As expected, vast changes in gene expression accompanied endoderm differentiation (Figure 4B and **Table S1**)  Table S1. Differentially Expressed Genes, Related to Figure 4
Genes (40): ADCY8 ADM2 AFAP1L1 ALG13 ANKRD1 ARHGAP9 ASH1L BBC3 CCKBR DDIT4 DGAT1 DIO3 DKK1 DPF1 EPDR1 FAM111A FAM13C FKBP7 H2BC12L IGFBP3 ITGA4 LEFTY1 MFSD2A MYL7 NFKBIZ PDCD5 PHOSPHO1 PPP1R1C PYROXD2 RAMP2 SMARCA2 STYK1 SVIP TBL1XR1 TMEM42 TNFRSF11B TOMM40L TRIM11 UBE3D UNC13D

Column: mmc2.xlsx-P53_UT_ENDO_48_vs_P53_MMS_END-gene
Caption: As expected, vast changes in gene expression accompanied endoderm differentiation (Figure 4B and **Table S1**)  Table S1. Differentially Expressed Genes, Related to Figure 4
Genes (41): ADCY8 ADM2 AFAP1L1 ALG13 ANKRD1 ARHGAP9 ASH1L BBC3 CCKBR DDIT4 DGAT1 DIO3 DKK1 DPF1 EPDR1 FAM111A FAM13C FKBP7 IGFBP3 IGSF9B ITGA4 LEFTY1 LOC102724334 MFSD2A MYL7 NFKBIZ PDCD5 PHOSPHO1 PPP1R1C PYROXD2 RAMP2 SMARCA2 STYK1 SVIP TBL1XR1 TMEM42 TNFRSF11B TOMM40L TRIM11 UBE3D UNC13D

Column: mmc2.xlsx-P53_UT_ENDO_72_vs_P53_MMS_ENDO-gene_id
Caption: As expected, vast changes in gene expression accompanied endoderm differentiation (Figure 4B and **Table S1**)  Table S1. Differentially Expressed Genes, Related to Figure 4
Genes (27): ASB5 ASPG ATF5 CA8 CIART CPNE7 CST1 DKK1 ESRP2 GABBR2 GRIK3 KCNN1 LEFTY2 LOXL4 NDRG2 PURB RFPL2 RHAG RYR3 SCN8A SLC8A2 SMARCA2 TMEM175 VWA8 ZC3H8 ZNF180 ZNF385D

Column: mmc2.xlsx-P53_UT_ENDO_72_vs_P53_MMS_ENDO-gene
Caption: As expected, vast changes in gene expression accompanied endoderm differentiation (Figure 4B and **Table S1**)  Table S1. Differentially Expressed Genes, Related to Figure 4
Genes (28): ASB5 ASPG ATF5 CA8 CIART CPNE7 CST1 DKK1 ESRP2 GABBR2 GRIK3 IGSF9B KCNN1 LEFTY2 LOXL4 NDRG2 PURB RFPL2 RHAG RYR3 SCN8A SLC8A2 SMARCA2 TMEM175 VWA8 ZC3H8 ZNF180 ZNF385D
